Source: Rummagene, which extracts columns of genes from supplementary tables. Genes are given as human symbols even where the study used another organism, and not in the table's order.

Genes (9): AKT1 IRF6 LCT LIAS PCSK7 RB1 RPIA RTCA SLC7A7
Column: JOA3-34-158.nxml--Unnamed_0
Caption: Figure **3**  Ablation lesion gap between the CB and RF groupsGap positive n, (%)LRLASLACLAILBLPILPCLPSRRRASRACRAIRBRPIRPCRPS

Paper: PMC5891401
